Paper: PMC10946200
Gene lists read by software from the paper's tables and supplementary files (Rummagene). Names were converted to human gene symbols, whatever the organism studied; row order is not kept.

Column: 13048_2024_1387_MOESM3_ESM.docx-0-Gene
Genes (19): DICER1, ESR1, ADAMTS1, PGRMC1, PAQR8, ESR2, DGCR8, CYP19A1, PGR, PGRMC2, XPO5, CYP17A1, TARBP2, YWHAZ, AGO2, PRKRA, DROSHA, ACTB, PPIA
